Paper: PMC4782046
Gene lists read by software from the paper's tables and supplementary files (Rummagene). Names were converted to human gene symbols, whatever the organism studied; row order is not kept.

Column: supp_30.5.508_TableS1.xlsx-Exp-1-Unnamed_3
Caption: Supplemental Material
Genes (103): ACTB, ACTL6A, AKAP8, ARID1A, ARID5B, ATP5F1A, ATXN2L, BCL11B, BRCA1, CAP1, CBFB, CCAR2, CDC16, CDC27, CHD4, CHTF8, CPSF1, CPSF2, CPSF4, CSTF1, CSTF3, DDX1, DDX17, DIDO1, DNAJA1, DNTTIP1, DPF2, DPY30, EP400, EWSR1, FIP1L1, GTF2I, HCFC1, HDAC1, ILF2, ILF3, INTS1, KDM6A, LDB1, LMO3, LSM12, MED15, MED30, MIDEAS, MKI67, MRGBP, MTA1, NBN, NCOA2, NUMA1, NUP98, PABPC1, PABPC4, PAXIP1, PCBP2, PFKL, PHF21A, PLEC, PRPF19, PRRC2C, RALY, RB1, RBBP7, RBM14, RFC1, RPL24, RPL38, RPRD1B, RPRD2, RPS16, RPS25, RUNX1, RUVBL1, RUVBL2, SAP130, SF3B2, SMARCA5, SMARCB1, SMARCC1, SMARCE1, SNRPD1, SNRPD3, SPEN, SSBP2, SSBP3, SSBP4, SUPT5H, SYMPK, TAL1, TARDBP, TBL1XR1, TCF12, TCF3, TCF7, TERF2IP, TFPT, TOX4, UBAP2L, WDR33, WDR5, WDR82, YWHAQ, ZMYM2

Column: supp_30.5.508_TableS1.xlsx-Exp-1-Unnamed_9
Caption: Supplemental Material
Genes (102): ACTB, ACTL6A, AKAP8, ARID1A, ARID5B, ATP5F1A, ATXN2L, BCL11B, BRCA1, CAP1, CBFB, CCAR2, CDC16, CDC27, CHD4, CHTF8, CPSF1, CPSF2, CPSF4, CSTF1, CSTF3, DDX1, DDX17, DIDO1, DNAJA1, DNTTIP1, DPF2, DPY30, EP400, EWSR1, FIP1L1, HCFC1, HDAC1, ILF2, ILF3, INTS1, KDM6A, LDB1, LMO3, LSM12, MED15, MED30, MIDEAS, MKI67, MRGBP, MTA1, NBN, NCOA2, NUMA1, NUP98, PABPC1, PABPC4, PAXIP1, PCBP2, PFKL, PHF21A, PLEC, PRPF19, PRRC2C, RALY, RB1, RBBP7, RBM14, RFC1, RPL24, RPL38, RPRD1B, RPRD2, RPS16, RPS25, RUNX1, RUVBL1, RUVBL2, SAP130, SF3B2, SMARCA5, SMARCB1, SMARCC1, SMARCE1, SNRPD1, SNRPD3, SPEN, SSBP2, SSBP3, SSBP4, SUPT5H, SYMPK, TAL1, TARDBP, TBL1XR1, TCF12, TCF3, TCF7, TERF2IP, TFPT, TOX4, UBAP2L, WDR33, WDR5, WDR82, YWHAQ, ZMYM2

Column: supp_30.5.508_TableS1.xlsx-Exp-2-Unnamed_3
Caption: Supplemental Material
Genes (310): ACTL6A, AFG2A, AKAP8, ANAPC1, ANAPC5, ANAPC7, ARFGAP2, ARHGAP21, ARHGEF2, ARID1A, ARID2, ARPC2, ASH2L, ATAD5, ATXN2L, BAG2, BAP1, BBX, BCL11B, BCOR, BPTF, BRD8, BRIP1, BRMS1, CARMIL2, CASP6, CASP8AP2, CBFA2T2, CBFA2T3, CBFB, CBX3, CBX4, CCAR2, CCNC, CCNK, CDC16, CDK1, CDKN2AIP, CEP170, CHD3, CHD4, CHD7, CHD8, CHMP2B, CHMP4B, CKAP2, CKAP5, CLASP2, CLINT1, CLTC, CMAS, CORO1A, CPSF1, CPSF2, CPSF3, CPSF4, CPSF6, CPSF7, CSTF1, CSTF2, CSTF2T, CSTF3, CUX1, CYFIP1, CYFIP2, DCD, DDB1, DDX17, DDX3X, DDX5, DENR, DHX15, DIDO1, DMAP1, DOCK2, DPY30, E2F4, EDC4, EIF4E2, ELF2, EMSY, ENY2, EP400, ETV6, EWSR1, FIP1L1, FN1, FOXJ2, FRG1, FUBP1, FUBP3, FUS, FYTTD1, G3BP2, GAPDH, GATAD2A, GATAD2B, GCH1, GTF2I, GTF3C1, GTF3C3, GTF3C4, H2AC12, HAUS1, HAUS3, HAUS5, HAUS6, HBA2, HCFC1, HDAC1, HDAC2, HDAC3, HIRA, HLTF, IFI16, ILF2, INTS1, INTS12, INTS14, INTS2, INTS6, INTS9, IRF2BP2, KANSL2, KDM1A, KDM6A, KHDRBS1, KIF14, KIF18B, KIF2A, KIF4A, KIFC1, KLF16, KNSTRN, LDB1, LIN54, LMNB1, LMO3, LSM12, LUZP1, MAD2L1, MAP4, MAP7D1, MATR3, MBD3, MBTD1, MCRS1, MDN1, MED1, MED12, MED14, MED18, MED23, MED29, MED30, MED31, MED4, MED6, MED9, MFAP1, MLF2, MRGBP, MSL1, MSL2, MTA1, MTA2, MTREX, MYB, NCKAP1L, NCOA6, NCOR1, NELFB, NELFCD, NFIX, NFRKB, NONO, NPAT, NSD3, NUDT21, NUMA1, NUP214, PABPC1, PALB2, PBRM1, PHF3, PLEC, PLRG1, PMS2, PPHLN1, PPIL1, PPP1R10, PRDX1, PRRC2C, PRSS1, PSPC1, PYCR2, QSER1, RACGAP1, RACK1, RAD50, RANBP2, RB1, RBBP4, RBBP5, RBM14, RBM7, RCOR3, RFC3, RFX1, RIF1, RING1, RIOX1, RNF2, RPA2, RPL7A, RPRD2, RTRAF, RUVBL1, RUVBL2, SAP130, SCAF11, SEC13, SEC16A, SENP1, SETD1A, SETD2, SF3A1, SF3B1, SF3B2, SF3B3, SF3B4, SFPQ, SGO2, SIN3A, SKA1, SKI, SKIC8, SKP1, SMARCA4, SMARCA5, SMARCB1, SMARCC1, SMARCC2, SMARCD2, SMARCE1, SMC1A, SMC2, SMC3, SMC4, SNRPA1, SNRPB, SNRPB2, SNRPD1, SNRPD2, SNRPD3, SNRPF, SPEN, SRP14, SSBP2, SSBP3, STAG1, SUGP2, SUPT4H1, SUPT5H, SYMPK, TAF4, TAF5, TAF5L, TAF6, TAF6L, TAF9, TAL1, TARDBP, TASOR, TBL1XR1, TCERG1, TCF12, TCF3, TCF4, TCF7, TERF2, TOX, TPX2, TRIM28, TRIM33, TRRAP, TUBA4B, TUBB1, TUBB4B, UBAP2L, WDR33, WDR5, WDR62, WDR76, WDR82, XRN1, XRN2, YEATS2, YEATS4, YLPM1, YTHDF2, YWHAE, YWHAQ, ZCCHC8, ZNF148, ZNF326, ZNF592, ZNF598, ZNF609, ZNF687

Column: supp_30.5.508_TableS1.xlsx-Exp-2-Unnamed_9
Caption: Supplemental Material
Genes (306): ACTL6A, AFG2A, AK6, AKAP8, ANAPC1, ANAPC5, ANAPC7, ARFGAP2, ARHGAP21, ARHGEF2, ARID1A, ARID2, ARPC2, ASH2L, ATAD5, ATXN2L, BAG2, BAP1, BBX, BCL11B, BCOR, BPTF, BRD8, BRIP1, BRMS1, CARMIL2, CASP6, CBFA2T2, CBFA2T3, CBFB, CBX3, CBX4, CCAR2, CCNC, CCNK, CDC16, CDK1, CDKN2AIP, CEP170, CHD3, CHD4, CHD7, CHD8, CHMP2B, CHMP4B, CKAP2, CKAP5, CLASP2, CLINT1, CLTC, CMAS, CORO1A, CPSF1, CPSF2, CPSF3, CPSF4, CPSF6, CPSF7, CSTF1, CSTF2, CSTF2T, CSTF3, CUX1, CYFIP2, DCD, DDB1, DDX17, DDX3X, DDX5, DENR, DHX15, DIDO1, DMAP1, DOCK2, DPY30, E2F4, EDC4, EIF4E2, ELF2, EMSY, ENY2, EP400, ETV6, EWSR1, FIP1L1, FN1, FOXJ2, FRG1, FUBP1, FUBP3, FUS, FYTTD1, G3BP2, GAPDH, GATAD2A, GATAD2B, GCH1, GTF3C1, GTF3C3, GTF3C4, HAUS1, HAUS3, HAUS5, HAUS6, HBA2, HCFC1, HDAC1, HDAC2, HDAC3, HIRA, HLTF, IFI16, ILF2, INTS1, INTS12, INTS14, INTS2, INTS6, INTS9, IRF2BP2, KANSL2, KDM1A, KDM6A, KHDRBS1, KIF14, KIF2A, KIF4A, KIFC1, KLF16, KNSTRN, LDB1, LIN54, LMNB1, LMO3, LSM12, LUZP1, MAD2L1, MAP4, MAP7D1, MATR3, MBD3, MBTD1, MCRS1, MDN1, MED1, MED12, MED14, MED18, MED23, MED29, MED30, MED31, MED4, MED6, MED9, MFAP1, MLF2, MRGBP, MSL1, MSL2, MTA1, MTA2, MTREX, MYB, NCKAP1L, NCOA6, NCOR1, NELFB, NELFCD, NFIX, NFRKB, NONO, NPAT, NSD3, NUDT21, NUMA1, NUP214, PABPC1, PALB2, PBRM1, PHF3, PLEC, PLRG1, PMS2, PPHLN1, PPIL1, PPP1R10, PRDX1, PRRC2C, PRSS1, PSPC1, PYCR2, QSER1, RACGAP1, RACK1, RAD50, RANBP2, RB1, RBBP4, RBBP5, RBM14, RBM7, RCOR3, RFC3, RFX1, RIF1, RNF2, RPA2, RPL7A, RPRD2, RTRAF, RUVBL1, RUVBL2, SAP130, SCAF11, SEC13, SEC16A, SENP1, SEPTIN11, SEPTIN2, SEPTIN6, SEPTIN7, SETD1A, SETD2, SF3A1, SF3B1, SF3B2, SF3B3, SF3B4, SFPQ, SGO2, SIN3A, SKA1, SKI, SKIC8, SKP1, SMARCA4, SMARCA5, SMARCB1, SMARCC1, SMARCC2, SMARCD2, SMARCE1, SMC1A, SMC2, SMC3, SMC4, SNRPA1, SNRPB, SNRPB2, SNRPD1, SNRPD2, SNRPD3, SNRPF, SPEN, SRP14, SSBP2, SSBP3, STAG1, SUGP2, SUPT4H1, SUPT5H, SYMPK, TAF4, TAF5, TAF5L, TAF6, TAF6L, TAL1, TARDBP, TASOR, TBL1XR1, TCERG1, TCF12, TCF3, TCF4, TCF7, TERF2, TOX, TPX2, TRIM28, TRIM33, TRRAP, TUBB1, TUBB4B, UBAP2L, WDR33, WDR5, WDR62, WDR76, WDR82, XRN1, XRN2, YEATS2, YEATS4, YLPM1, YTHDF2, YWHAE, YWHAQ, ZCCHC8, ZNF148, ZNF326, ZNF592, ZNF598, ZNF609, ZNF687

Column: supp_30.5.508_TableS2.xlsx-TAL1_UTX-co-bound_genes-Table_S2_List_of_TAL1_UTX_co-bound_genes_in_Jurkat_cells
Caption: Supplemental Material
Genes (1259): A1CF, ABCC1, ABCE1, ABHD12B, ACADM, ACIN1, ACOT7, ACOXL, ACSBG1, ACSF3, ACSL6, ACTA1, ACTN4, ACVR1, ACVR1B, ACVR2B, ADA, ADAM10, ADAM2, ADAMTS19, ADAR, ADARB1, ADARB2, ADCYAP1, ADD1, ADD3, ADGB, ADIPOR2, ADORA2A, ADORA2B, ADSL, ADTRP, AFF1, AFF3, AFG2A, AHDC1, AHI1, AK8, AKAP13, AKAP19, AKNA, AKR1C1, AKR1C2, ALDH1A2, ALDH1L2, ALDOC, ALG1, ALK, ALS2, AMMECR1, AMZ1, ANGPTL6, ANK2, ANKRD27, ANKRD44, ANKRD46, ANKS1A, ANXA11, AOAH, AP2A2, APBA2, APBB1IP, API5, APOBEC3D, APOBEC3F, APOH, ARHGAP10, ARHGAP25, ARHGAP26, ARHGAP31, ARHGEF12, ARHGEF28, ARHGEF3, ARHGEF6, ARID4B, ARL3, ARL5C, ARL8B, ARPP21, ARSJ, ASAP3, ASB10, ASPG, ASPSCR1, ATF3, ATF6, ATF7IP2, ATG16L1, ATL2, ATOH8, ATOSB, ATP11B, ATP2A3, ATP2B2, ATP2B4, ATP2C1, ATP5MJ, ATP6V0E2, ATP6V1D, ATP6V1F, ATXN1, ATXN1L, AUH, AZI2, AZIN1, B3GALNT2, B3GNT3, B4GALNT2, B4GALNT4, B4GALT6, BACH2, BAIAP2, BAIAP2L1, BAP1, BBC3, BBX, BCAR1, BCAR3, BCL2, BCL2L1, BCL6, BCL7A, BCL9L, BCR, BICD1, BIN2, BIRC2, BIRC3, BMP10, BMP2K, BMS1, BNIP3L, BPTF, BRI3, BTBD9, BTN3A2, C1D, C6orf89, C9, CA5A, CABLES1, CACNA2D4, CACNB1, CACUL1, CALM2, CALR, CAPN10, CAPZB, CARHSP1, CARNS1, CARS1, CASKIN2, CATSPER3, CBFA2T3, CCBE1, CCDC167, CCDC28B, CCDC70, CCDC91, CCM2, CCN4, CCND3, CCNJL, CCNY, CCR9, CCSER2, CD1A, CD1B, CD226, CD276, CD28, CD300A, CD40LG, CD44, CD47, CD53, CD69, CD82, CDC14B, CDC16, CDC42EP3, CDCP1, CDH13, CDH23, CDH4, CDK15, CDK5RAP3, CDK6, CDKAL1, CDKL4, CDT1, CDYL, CELA1, CELF2, CELF6, CEP112, CEP63, CEP70, CEP76, CEP85L, CHCHD2, CHD6, CHD7, CHERP, CHI3L2, CHMP7, CHRNA5, CHRNA9, CHRNB3, CHST11, CHST12, CLCA1, CLCNKB, CLEC2D, CLEC4D, CLNK, CMIP, CMTM1, CMTR1, CNIH2, CNIH3, CNST, CNTRL, COG1, COL15A1, COL4A2, COL4A4, COLEC12, COMT, COPZ1, COTL1, COX8A, CPA4, CPAMD8, CPB2, CPLANE2, CPLX1, CRADD, CRBN, CRPPA, CRTC3, CSF2RB, CSTPP1, CTCF, CTNNA2, CTR9, CUBN, CXCR5, CYBB, CYFIP2, CYP11A1, CYP2D6, CYP2J2, CYRIA, CYSTM1, CYTH1, CYTH2, CYTH4, DAAM2, DAB2, DAB2IP, DAPK1, DAPK2, DBI, DCLK3, DCT, DCUN1D1, DCUN1D3, DDX46, DDX60L, DEF6, DEFA4, DENND1A, DENND5A, DFFB, DGKD, DGKH, DGKZ, DGLUCY, DHRS12, DHTKD1, DIAPH1, DIP2B, DIP2C, DLG2, DMRTB1, DMTN, DNAH14, DNAJB12, DNAJB13, DNAJB6, DNAJB8, DNAJC5B, DNTT, DOLPP1, DOP1B, DPEP1, DPF3, DPP6, DTHD1, DUS3L, DUSP1, DUSP10, DYM, DYNC1H1, DYNLL1, E2F1, E2F2, ECHDC3, EDA, EDEM1, EEF1D, EEF2K, EEPD1, EFCAB14, EIF1, ELF1, ELF4, ELMO1, ELOVL5, EMCN, EMID1, EMILIN1, EMP3, ENOX2, ENTPD1, EOMES, EPB41, EPG5, EPHA3, EPHB6, EPS15L1, EPS8L3, ERAP1, ERAP2, ERG, ERGIC1, ERI1, ESR1, ESYT2, ETFA, ETS1, ETV1, ETV5, ETV6, EVL, EXOC4, EXOG, EZH1, EZR, F13A1, FABP12, FADS2, FAM110B, FAM124B, FAM13A, FAM3B, FARP2, FARS2, FARSA, FAS, FASN, FAT1, FBLN2, FBRS, FBXL12, FCHSD2, FER1L6, FERMT2, FGD3, FGD5, FGGY, FGR, FH, FLG, FLG2, FLI1, FLNB, FLT1, FNTB, FOSL2, FOXB1, FOXJ3, FOXK2, FPGS, FPR3, FRMD4A, FRMD5, FRS3, FRYL, FSD1L, FSTL4, FUCA1, FYCO1, GABRB2, GABRB3, GADD45G, GALNT2, GALNT6, GALNT7, GAS2L1, GAS7, GATA2, GCDH, GCNT1, GCSAM, GFM1, GFOD1, GFRA1, GGA2, GIMAP2, GIMAP4, GIMAP6, GJC2, GLG1, GLIPR1, GLRB, GLS, GLT8D1, GM2A, GMDS, GNA15, GNAQ, GNB1L, GPATCH1, GPC5, GPC6, GPR17, GPR174, GPX8, GRAMD2A, GRAMD4, GRID1, GRK6, GRM5, GSE1, GSG1L, GSR, GSTA3, GTF2A1, GTF2IRD1, GUK1, GZMA, H2AZ2, H6PD, HACL1, HAS3, HBS1L, HCST, HDAC1, HDAC11, HDAC4, HDAC7, HDLBP, HECTD1, HECW1, HELZ, HEMGN, HEPACAM, HEXA, HHAT, HHIP, HIBCH, HIRA, HIVEP3, HM13, HMBS, HMGB1, HMOX2, HNF1A, HNRNPF, HNRNPM, HPSE, HS3ST2, HSD17B12, HTN3, HTRA3, ICA1, ICOS, IDH2, IDH3A, IDNK, IFI16, IFIT1B, IFIT3, IFITM3, IFNAR1, IFNL2, IFNL3, IFRD1, IGF1, IGF1R, IGF2R, IGHMBP2, IGLL1, IKZF3, IL12RB2, IL17RA, IL21R, IL32, IL33, INMT, INPP4B, INPP5B, INPP5F, INSC, INSIG1, INTS1, INTS13, INTS7, IPO7, IQCJ-SCHIP1, IQGAP2, IRAG1, ISCU, ISM1, ITFG1, ITGA6, ITGAL, ITPR1, JAML, JARID2, JCHAIN, JPH2, JUND, KANSL1, KAT7, KATNIP, KCNH2, KCNJ10, KCNMA1, KCNMB3, KCNN2, KCNN3, KCTD2, KDM4C, KDM8, KHK, KIAA1217, KIAA1549, KIF1B, KIF26B, KIF3B, KLF13, KLHDC4, KLLN, KMT2A, KMT2E, KREMEN1, KRT10, KRT2, KRT73, KSR2, LAIR1, LAMA3, LAMA4, LAMC2, LANCL3, LATS1, LATS2, LAX1, LBR, LCK, LCMT1, LCP1, LCP2, LDLRAD4, LEF1, LHPP, LIN28A, LMBR1, LMNB1, LMTK2, LNPEP, LPAR6, LPXN, LRIG1, LRP12, LRRC1, LRRC38, LRRC3B, LRRC4C, LSM4, LTBP3, LTF, LZTFL1, MAFK, MAL, MALT1, MAML3, MANSC1, MAP1LC3B2, MAP2K2, MAP2K5, MAP3K8, MAPK13, MAPK14, MAPRE2, MARCHF1, MARCHF11, MARCHF8, MARK2, MATR3, MAVS, MAX, MBNL2, MBP, MCTP1, ME3, MECP2, MED12L, MED13L, MED15, METTL24, MGMT, MGRN1, MICAL3, MICU1, MIDEAS, MIER2, MIGA2, MKRN3, MLLT1, MLNR, MMD, MMP2, MOGAT1, MORC4, MPHOSPH9, MRPS25, MSI2, MSN, MSRA, MTF1, MTF2, MTFR1, MTG2, MTIF3, MTNAP1, MTNR1A, MTR, MTSS1, MTSS2, MTX2, MUC4, MX2, MXRA7, MYB, MYLK, MYLK4, MYO16, MYO18A, MYO18B, MYO1G, MYO3B, MYO5B, MYO7B, MYOM2, MYT1, MYT1L, MZB1, NAA15, NAA40, NAALADL2, NAF1, NAP1L4, NAP1L5, NAPA, NAPG, NBAS, NBEAL2, NCF4, NCOA7, NCOR2, NCR2, NDST3, NEBL, NECTIN1, NEDD9, NEGR1, NEK10, NEK3, NEK4, NEK7, NFATC1, NFATC3, NFE2, NFKB1, NFKBID, NIN, NKD2, NNMT, NOM1, NOP53, NOSIP, NOTCH3, NOXRED1, NPHP4, NR2C2, NRG1, NRROS, NRTN, NSMCE2, NT5C2, NT5DC4, NT5M, NTPCR, NUDT16L1, NUDT5, NUP133, NUP153, NUP160, NUP210, NUP98, NUS1, NXN, NXT1, ODAD1, OR10H1, OR2C1, OR2C3, OR4D1, ORC3, OSBPL3, OSBPL5, OTUD7A, OXNAD1, P2RX1, PAN3, PARD3, PARD3B, PARN, PATL1, PCCA, PCDH9, PCMTD2, PCNT, PCNX2, PCYT1A, PDE11A, PDGFC, PDLIM1, PDP1, PDZD8, PEBP4, PELI2, PEX14, PFDN1, PFKFB4, PGAP3, PGBD5, PGC, PGK1, PHB1, PHC2, PHF19, PHF21B, PHF7, PI16, PIGL, PIGM, PIK3C2B, PIK3CB, PIK3R1, PIK3R5, PIP4K2A, PITPNM2, PKIG, PLA2G15, PLA2G2C, PLAAT2, PLAAT3, PLAAT5, PLAGL1, PLAT, PLCB1, PLCE1, PLCG1, PLCG2, PLCH1, PLCL1, PLCL2, PLCXD2, PLEK2, PLIN3, PLLP, PNMA1, PNPT1, POLE, POLR2M, POMC, POMP, PPAN, PPAN-P2RY11, PPARA, PPARD, PPM1F, PPM1H, PPM1L, PPP1R13B, PPP1R14C, PPP1R16B, PPP1R9B, PPP2R2C, PPP2R3A, PPP3CB, PPP4R1, PPP4R2, PRDM15, PRDM16, PREX2, PRIMPOL, PRKAB1, PRKACB, PRKCA, PRKCB, PRKCQ, PRKDC, PRKG2, PRNP, PRR3, PRR5L, PRR7, PRSS1, PSAP, PSTPIP2, PTCH1, PTCH2, PTCHD1, PTGDR, PTGER3, PTK2B, PTP4A2, PTPN2, PTPRC, PTPRE, PTPRG, PTPRK, PTTG1IP, PUDP, PUM1, PVALB, PYGB, PYGM, R3HCC1, RAB11FIP1, RAB11FIP4, RAB14, RAB31, RAB33B, RAB6B, RAB8A, RAD51B, RAF1, RAI1, RALBP1, RALGAPA1, RALGPS1, RAP1B, RAP1GAP, RAP2A, RAPGEF1, RAPGEF6, RARRES2, RASA3, RASAL3, RASGEF1B, RASGEF1C, RASSF4, RB1, RBBP8, RBFOX2, RBL1, RBM34, RBM47, RBMS1, RCBTB2, RCN1, RCSD1, REPIN1, RETNLB, RFTN1, RFX8, RGS16, RGS6, RGSL1, RHBDD1, RHCG, RHOBTB2, RHOH, RHPN1, RIPOR1, RIPOR2, RLF, RMI2, RNASE10, RNASEH2B, RNF130, RNF144A, RNF149, RNF168, RNF43, RNF8, RNLS, RNPEPL1, RPL34, RPN1, RPS9, RSAD2, RTKN2, RTN4, RUNX1, RYR3, S100Z, SAG, SAMSN1, SARDH, SART1, SATB1, SAXO6, SBF2, SBK1, SCN2B, SCN3A, SCN7A, SCUBE1, SDCCAG8, SEC14L2, SEC14L5, SEC31B, SEC61A2, SELENOW, SEMA4A, SENP7, SEPHS2, SEPTIN11, SEPTIN6, SERINC5, SFN, SFXN2, SGIP1, SGSM1, SH2D2A, SH3BP2, SH3BP5, SH3GL3, SH3RF3, SH3TC1, SH3TC2, SHANK2, SHISA5, SIDT1, SIGLEC6, SIGLECL1, SIPA1L2, SIRT5, SKAP1, SKOR1, SLA, SLAMF6, SLC12A7, SLC16A3, SLC16A5, SLC1A1, SLC22A1, SLC22A2, SLC23A1, SLC25A17, SLC25A30, SLC25A33, SLC25A37, SLC25A38, SLC25A44, SLC2A6, SLC2A9, SLC35B1, SLC35D4, SLC35E1, SLC38A8, SLC39A11, SLC43A3, SLC44A1, SLC44A5, SLC48A1, SLC4A3, SLC4A4, SLC51A, SLC5A10, SLC7A5, SLC7A6, SLC8A3, SLC8B1, SLC9A9, SLCO2A1, SLIT1, SMAD3, SMAD6, SMARCA4, SMC6, SMCO1, SMCO2, SMIM20, SMIM3, SMPD3, SNAI2, SNRPF, SNTB1, SNX13, SNX31, SORBS1, SORL1, SOX6, SPACA3, SPAG5, SPATS2L, SPECC1, SPINK4, SPMAP2, SPN, SPNS3, SPOCD1, SPRED2, SPRN, SPRY1, SPTAN1, SPTBN1, SRP14, SRSF10, SRSF5, SSBP2, SSH2, ST3GAL1, ST3GAL2, ST6GALNAC1, ST7, ST8SIA1, STAM, STAMBPL1, STARD3NL, STARD9, STAT1, STAT3, STATH, STAU2, STEAP2, STK11IP, STK17A, STK17B, STK4, STOML2, STON2, STRBP, STX3, STYK1, SULF2, SUMO3, SUPT4H1, SUSD1, SUSD4, SVIP, SVOPL, SYCE2, SYNE3, SYNJ2, SYT1, SYT12, SYTL2, TAF3, TAF8, TAMALIN, TANC1, TANGO6, TASP1, TBC1D10A, TBC1D10C, TBC1D22A, TBC1D2B, TBC1D4, TBC1D5, TBC1D7, TBC1D8, TBCC, TBPL1, TCEA1, TCF12, TCF20, TCF7, TCHH, TDRD10, TDRD9, TENM2, TENT4A, TEP1, TERT, TET3, TFDP2, TFRC, TGFBR1, TGFBR2, TGFBR3, THBS4, THEMIS, THOC3, THRAP3, TIAM1, TIGD5, TIGD7, TIMM22, TK2, TLE6, TLK2, TMBIM6, TMC6, TMC8, TMCC3, TMCO2, TMED8, TMEM131L, TMEM132D, TMEM164, TMEM165, TMEM201, TMEM213, TMEM41B, TMEM72, TMPRSS15, TMSB4Y, TNFAIP3, TNFAIP8, TNFRSF10D, TNFRSF21, TNK2, TNRC6B, TNRC6C, TOP1, TOP1MT, TOX, TOX2, TPCN1, TPK1, TPM4, TPST2, TRA2B, TRABD2A, TRAF5, TRAT1, TRHDE, TRIB2, TRIM17, TRIM35, TRIM55, TRIM8, TRIP4, TRMO, TRMT10C, TSEN54, TSHR, TSHZ2, TSPAN2, TSPAN7, TSPOAP1, TTC19, TTLL11, TTYH1, TULP4, TUSC3, UBASH3A, UBASH3B, UBE2E2, UBR4, UCK2, UCP2, UCP3, UMODL1, UPF3A, UROC1, USP20, USP35, USP36, USP54, USP7, USPL1, UTP3, UTRN, VAC14, VANGL1, VAT1, VAV1, VAV2, VAV3, VCL, VDR, VPS13B, VPS37B, VPS53, VSNL1, VSX1, VWDE, WASHC3, WASHC4, WDPCP, WDR1, WDR33, WDR36, WDR81, WFS1, WNK1, WT1, XIRP2, XPA, XPNPEP2, XPO4, XRCC1, YEATS2, YWHAG, ZAP70, ZBP1, ZBTB16, ZBTB21, ZBTB7A, ZBTB7C, ZC3H3, ZCCHC14, ZDHHC14, ZDHHC18, ZFAND3, ZFP91, ZFPM1, ZFPM2, ZFYVE21, ZMAT5, ZMIZ1, ZNF175, ZNF223, ZNF280D, ZNF284, ZNF337, ZNF385D, ZNF414, ZNF423, ZNF438, ZNF445, ZNF474, ZNF487, ZNF521, ZNF652, ZNF683, ZNF689, ZNF750, ZNF77, ZNF784, ZNF792, ZNF821, ZNF846, ZNRF1, ZNRF3, ZP1, ZSCAN12, ZXDC

Column: supp_30.5.508_TableS2.xlsx-TAL1_UTX-co-bound_genes-Unnamed_4
Caption: Supplemental Material
Genes (1260): A1CF, ABCC1, ABCE1, ABHD12B, ACADM, ACIN1, ACOT7, ACOXL, ACSBG1, ACSF3, ACSL6, ACTA1, ACTN4, ACVR1, ACVR1B, ACVR2B, ADA, ADAM10, ADAM2, ADAMTS19, ADAR, ADARB1, ADARB2, ADCYAP1, ADD1, ADD3, ADGB, ADIPOR2, ADORA2A, ADORA2B, ADSL, ADTRP, AFF1, AFF3, AFG2A, AHDC1, AHI1, AK8, AKAP13, AKAP19, AKNA, AKR1C1, AKR1C2, ALDH1A2, ALDH1L2, ALDOC, ALG1, ALK, ALS2, AMMECR1, AMZ1, ANGPTL6, ANK2, ANKRD27, ANKRD44, ANKRD46, ANKS1A, ANXA11, AOAH, AP2A2, APBA2, APBB1IP, API5, APOBEC3D, APOBEC3F, APOH, ARHGAP10, ARHGAP25, ARHGAP26, ARHGAP31, ARHGEF12, ARHGEF28, ARHGEF3, ARHGEF6, ARID4B, ARL3, ARL5C, ARL8B, ARPP21, ARSJ, ASAP3, ASB10, ASPG, ASPSCR1, ATF3, ATF6, ATF7IP2, ATG16L1, ATL2, ATOH8, ATOSB, ATP11B, ATP2A3, ATP2B2, ATP2B4, ATP2C1, ATP5MJ, ATP6V0E2, ATP6V1D, ATP6V1F, ATXN1, ATXN1L, AUH, AZI2, AZIN1, B3GALNT2, B3GNT3, B4GALNT2, B4GALNT4, B4GALT6, BACH2, BAIAP2, BAIAP2L1, BAP1, BBC3, BBX, BCAR1, BCAR3, BCL2, BCL2L1, BCL6, BCL7A, BCL9L, BCR, BICD1, BIN2, BIRC2, BIRC3, BMP10, BMP2K, BMS1, BNIP3L, BPTF, BRI3, BTBD9, BTN3A2, C1D, C6orf89, C9, CA5A, CABLES1, CACNA2D4, CACNB1, CACUL1, CALM2, CALR, CAPN10, CAPZB, CARHSP1, CARNS1, CARS1, CASKIN2, CATSPER3, CBFA2T3, CCBE1, CCDC167, CCDC28B, CCDC70, CCDC91, CCM2, CCN4, CCND3, CCNJL, CCNY, CCR9, CCSER2, CD1A, CD1B, CD226, CD276, CD28, CD300A, CD40LG, CD44, CD47, CD53, CD69, CD82, CDC14B, CDC16, CDC42EP3, CDCP1, CDH13, CDH23, CDH4, CDK15, CDK5RAP3, CDK6, CDKAL1, CDKL4, CDT1, CDYL, CELA1, CELF2, CELF6, CEP112, CEP63, CEP70, CEP76, CEP85L, CHCHD2, CHD6, CHD7, CHERP, CHI3L2, CHMP7, CHRNA5, CHRNA9, CHRNB3, CHST11, CHST12, CLCA1, CLCNKB, CLEC2D, CLEC4D, CLNK, CMIP, CMTM1, CMTR1, CNIH2, CNIH3, CNST, CNTRL, COG1, COL15A1, COL4A2, COL4A4, COLEC12, COMT, COPZ1, COTL1, COX8A, CPA4, CPAMD8, CPB2, CPLANE2, CPLX1, CRADD, CRBN, CRPPA, CRTC3, CRYBG1, CSF2RB, CSTPP1, CTCF, CTNNA2, CTR9, CUBN, CXCR5, CYBB, CYFIP2, CYP11A1, CYP2D6, CYP2J2, CYRIA, CYSTM1, CYTH1, CYTH2, CYTH4, DAAM2, DAB2, DAB2IP, DAPK1, DAPK2, DBI, DCLK3, DCT, DCUN1D1, DCUN1D3, DDX46, DDX60L, DEF6, DEFA4, DENND1A, DENND5A, DFFB, DGKD, DGKH, DGKZ, DGLUCY, DHRS12, DHTKD1, DIAPH1, DIP2B, DIP2C, DLG2, DMRTB1, DMTN, DNAH14, DNAJB12, DNAJB13, DNAJB6, DNAJB8, DNAJC5B, DNTT, DOLPP1, DOP1B, DPEP1, DPF3, DPP6, DTHD1, DUS3L, DUSP1, DUSP10, DYM, DYNC1H1, DYNLL1, E2F1, E2F2, ECHDC3, EDA, EDEM1, EEF1D, EEF2K, EEPD1, EFCAB14, EFL1, EIF1, ELF1, ELF4, ELMO1, ELOVL5, EMCN, EMID1, EMILIN1, EMP3, ENOX2, ENTPD1, EOMES, EPB41, EPG5, EPHA3, EPHB6, EPS15L1, EPS8L3, ERAP1, ERAP2, ERG, ERGIC1, ERI1, ESR1, ESYT2, ETFA, ETS1, ETV1, ETV5, ETV6, EVL, EXOC4, EXOG, EZH1, EZR, F13A1, FABP12, FADS2, FAM110B, FAM124B, FAM13A, FAM3B, FARP2, FARS2, FARSA, FAS, FASN, FAT1, FBLN2, FBRS, FBXL12, FCHSD2, FER1L6, FERMT2, FGD3, FGD5, FGGY, FGR, FH, FLG, FLG2, FLI1, FLNB, FLT1, FNTB, FOSL2, FOXB1, FOXJ3, FOXK2, FPGS, FPR3, FRMD4A, FRMD5, FRS3, FRYL, FSD1L, FSTL4, FUCA1, FYCO1, GABRB2, GABRB3, GADD45G, GALNT2, GALNT6, GALNT7, GAS2L1, GAS7, GATA2, GCDH, GCNT1, GCSAM, GFM1, GFOD1, GFRA1, GGA2, GIMAP2, GIMAP4, GIMAP6, GJC2, GLG1, GLIPR1, GLRB, GLS, GLT8D1, GM2A, GMDS, GNA15, GNAQ, GNB1L, GPATCH1, GPC5, GPC6, GPR17, GPR174, GPX8, GRAMD2A, GRAMD4, GRID1, GRK6, GRM5, GSE1, GSG1L, GSR, GSTA3, GTF2A1, GTF2IRD1, GUK1, GZMA, H2AZ2, H6PD, HACL1, HAS3, HBS1L, HCST, HDAC1, HDAC11, HDAC4, HDAC7, HDLBP, HECTD1, HECW1, HELZ, HEMGN, HEPACAM, HEXA, HHAT, HHIP, HIBCH, HIRA, HIVEP3, HM13, HMBS, HMGB1, HMOX2, HNF1A, HNRNPF, HNRNPM, HPSE, HS3ST2, HSD17B12, HTN3, HTRA3, ICA1, ICOS, IDH2, IDH3A, IDNK, IFI16, IFIT1B, IFIT3, IFITM3, IFNAR1, IFNL2, IFNL3, IFRD1, IGF1, IGF1R, IGF2R, IGHMBP2, IGLL1, IKZF3, IL12RB2, IL17RA, IL21R, IL32, IL33, INMT, INPP4B, INPP5B, INPP5F, INSC, INSIG1, INTS1, INTS13, INTS7, IPO7, IQGAP2, IRAG1, ISCU, ISM1, ITFG1, ITGA6, ITGAL, ITPR1, JAML, JARID2, JCHAIN, JPH2, JUND, KANSL1, KAT7, KATNIP, KCNH2, KCNJ10, KCNMA1, KCNMB3, KCNN2, KCNN3, KCTD2, KDM4C, KDM8, KHK, KIAA1217, KIAA1549, KIF1B, KIF26B, KIF3B, KLF13, KLHDC4, KLLN, KMT2A, KMT2E, KREMEN1, KRT10, KRT2, KRT73, KSR2, LAIR1, LAMA3, LAMA4, LAMC2, LANCL3, LATS1, LATS2, LAX1, LBR, LCK, LCMT1, LCP1, LCP2, LDLRAD4, LEF1, LHPP, LIN28A, LMBR1, LMNB1, LMTK2, LNPEP, LPAR6, LPXN, LRIG1, LRP12, LRRC1, LRRC38, LRRC3B, LRRC4C, LSM4, LTBP3, LTF, LZTFL1, MAFK, MAL, MALT1, MAML3, MANSC1, MAP1LC3B2, MAP2K2, MAP2K5, MAP3K8, MAPK13, MAPK14, MAPRE2, MARCHF1, MARCHF11, MARCHF8, MARK2, MATR3, MAVS, MAX, MBNL2, MBP, MCTP1, ME3, MECP2, MED12L, MED13L, MED15, METTL24, MGMT, MGRN1, MICAL3, MICU1, MIDEAS, MIER2, MIGA2, MKRN3, MLLT1, MLNR, MMD, MMP2, MOGAT1, MORC4, MPHOSPH9, MRPS25, MSI2, MSN, MSRA, MTF1, MTF2, MTFR1, MTG2, MTIF3, MTNAP1, MTNR1A, MTR, MTSS1, MTSS2, MTX2, MUC4, MX2, MXRA7, MYB, MYLK, MYLK4, MYO16, MYO18A, MYO18B, MYO1G, MYO3B, MYO5B, MYO7B, MYOM2, MYT1, MYT1L, MZB1, NAA15, NAA40, NAALADL2, NAF1, NAP1L4, NAP1L5, NAPA, NAPG, NBAS, NBEAL2, NCF4, NCOA7, NCOR2, NCR2, NDST3, NEBL, NECTIN1, NEDD9, NEGR1, NEK10, NEK3, NEK4, NEK7, NFATC1, NFATC3, NFE2, NFKB1, NFKBID, NIN, NKD2, NNMT, NOM1, NOP53, NOSIP, NOTCH3, NOXRED1, NPHP4, NR2C2, NRG1, NRROS, NRTN, NSMCE2, NT5C2, NT5DC4, NT5M, NTPCR, NUDT16L1, NUDT5, NUP133, NUP153, NUP160, NUP210, NUP98, NUS1, NXN, NXT1, ODAD1, OR10H1, OR2C1, OR2C3, OR4D1, ORC3, OSBPL3, OSBPL5, OTUD7A, OXNAD1, P2RX1, PAN3, PARD3, PARD3B, PARN, PATL1, PCCA, PCDH9, PCMTD2, PCNT, PCNX2, PCYT1A, PDE11A, PDGFC, PDLIM1, PDP1, PDZD8, PEBP4, PELI2, PEX14, PFDN1, PFKFB4, PGAP3, PGBD5, PGC, PGK1, PHB1, PHC2, PHF19, PHF21B, PHF7, PI16, PIGL, PIGM, PIK3C2B, PIK3CB, PIK3R1, PIK3R5, PIP4K2A, PITPNM2, PKIG, PLA2G15, PLA2G2C, PLAAT2, PLAAT3, PLAAT5, PLAGL1, PLAT, PLCB1, PLCE1, PLCG1, PLCG2, PLCH1, PLCL1, PLCL2, PLCXD2, PLEK2, PLIN3, PLLP, PNMA1, PNPT1, POLE, POLR2M, POMC, POMP, PPAN, PPAN-P2RY11, PPARA, PPARD, PPM1F, PPM1H, PPM1L, PPP1R13B, PPP1R14C, PPP1R16B, PPP1R9B, PPP2R2C, PPP2R3A, PPP3CB, PPP4R1, PPP4R2, PRDM15, PRDM16, PREX2, PRIMPOL, PRKAB1, PRKACB, PRKCA, PRKCB, PRKCQ, PRKDC, PRKG2, PRNP, PRR3, PRR5L, PRR7, PRSS1, PSAP, PSTPIP2, PTCH1, PTCH2, PTCHD1, PTGDR, PTGER3, PTK2B, PTP4A2, PTPN2, PTPRC, PTPRE, PTPRG, PTPRK, PTTG1IP, PUDP, PUM1, PVALB, PYGB, PYGM, R3HCC1, RAB11FIP1, RAB11FIP4, RAB14, RAB31, RAB33B, RAB6B, RAB8A, RAD51B, RAF1, RAI1, RALBP1, RALGAPA1, RALGPS1, RAP1B, RAP1GAP, RAP2A, RAPGEF1, RAPGEF6, RARRES2, RASA3, RASAL3, RASGEF1B, RASGEF1C, RASSF4, RB1, RBBP8, RBFOX2, RBL1, RBM34, RBM47, RBMS1, RCBTB2, RCN1, RCSD1, REPIN1, RETNLB, RFTN1, RFX8, RGS16, RGS6, RGSL1, RHBDD1, RHCG, RHOBTB2, RHOH, RHPN1, RIPOR1, RIPOR2, RLF, RMI2, RNASE10, RNASEH2B, RNF130, RNF144A, RNF149, RNF168, RNF43, RNF8, RNLS, RNPEPL1, RPL34, RPN1, RPS9, RSAD2, RTKN2, RTN4, RUNX1, RYR3, S100Z, SAG, SAMSN1, SARDH, SART1, SATB1, SAXO6, SBF2, SBK1, SCN2B, SCN3A, SCN7A, SCUBE1, SDCCAG8, SEC14L2, SEC14L5, SEC31B, SEC61A2, SELENOW, SEMA4A, SENP7, SEPHS2, SEPTIN11, SEPTIN2, SEPTIN6, SERINC5, SFN, SFXN2, SGIP1, SGSM1, SH2D2A, SH3BP2, SH3BP5, SH3GL3, SH3RF3, SH3TC1, SH3TC2, SHANK2, SHISA5, SIDT1, SIGLEC6, SIGLECL1, SIPA1L2, SIRT5, SKAP1, SKOR1, SLA, SLAMF6, SLC12A7, SLC16A3, SLC16A5, SLC1A1, SLC22A1, SLC22A2, SLC23A1, SLC25A17, SLC25A30, SLC25A33, SLC25A37, SLC25A38, SLC25A44, SLC2A6, SLC2A9, SLC35B1, SLC35D4, SLC35E1, SLC38A8, SLC39A11, SLC43A3, SLC44A1, SLC44A5, SLC48A1, SLC4A3, SLC4A4, SLC51A, SLC5A10, SLC7A5, SLC7A6, SLC8A3, SLC8B1, SLC9A9, SLCO2A1, SLIT1, SMAD3, SMAD6, SMARCA4, SMC6, SMCO1, SMCO2, SMIM20, SMIM3, SMPD3, SNAI2, SNRPF, SNTB1, SNX13, SNX31, SORBS1, SORL1, SOX6, SPACA3, SPAG5, SPATS2L, SPECC1, SPINK4, SPMAP2, SPN, SPNS3, SPOCD1, SPRED2, SPRN, SPRY1, SPTAN1, SPTBN1, SRP14, SRSF10, SRSF5, SSBP2, SSH2, ST3GAL1, ST3GAL2, ST6GALNAC1, ST7, ST8SIA1, STAM, STAMBPL1, STARD3NL, STARD9, STAT1, STAT3, STATH, STAU2, STEAP2, STK11IP, STK17A, STK17B, STK4, STOML2, STON2, STRBP, STX3, STYK1, SULF2, SUMO3, SUPT4H1, SUSD1, SUSD4, SVIP, SVOPL, SYCE2, SYNE3, SYNJ2, SYT1, SYT12, SYTL2, TAF3, TAF8, TAMALIN, TANC1, TANGO6, TASP1, TBC1D10A, TBC1D10C, TBC1D22A, TBC1D2B, TBC1D4, TBC1D5, TBC1D8, TBCC, TBPL1, TCEA1, TCF12, TCF20, TCF7, TCHH, TDRD10, TDRD9, TENM2, TENT4A, TEP1, TERT, TET3, TFDP2, TFRC, TGFBR1, TGFBR2, TGFBR3, THBS4, THEMIS, THOC3, THRAP3, TIAM1, TIGD5, TIGD7, TIMM22, TK2, TLE6, TLK2, TMBIM6, TMC6, TMC8, TMCC3, TMCO2, TMED8, TMEM131L, TMEM132D, TMEM164, TMEM165, TMEM201, TMEM213, TMEM41B, TMEM72, TMPRSS15, TMSB4Y, TNFAIP3, TNFAIP8, TNFRSF10D, TNFRSF21, TNK2, TNRC6B, TNRC6C, TOP1, TOP1MT, TOX, TOX2, TPCN1, TPK1, TPM4, TPST2, TRA2B, TRABD2A, TRAF5, TRAT1, TRHDE, TRIB2, TRIM17, TRIM35, TRIM55, TRIM8, TRIP4, TRMO, TRMT10C, TSEN54, TSHR, TSHZ2, TSPAN2, TSPAN7, TSPOAP1, TTC19, TTLL11, TTYH1, TULP4, TUSC3, UBASH3A, UBASH3B, UBE2E2, UBR4, UCK2, UCP2, UCP3, UMODL1, UPF3A, UROC1, USP20, USP35, USP36, USP54, USP7, USPL1, UTP3, UTRN, VAC14, VANGL1, VAT1, VAV1, VAV2, VAV3, VCL, VDR, VPS13B, VPS37B, VPS53, VSNL1, VSX1, VWDE, WASHC3, WASHC4, WDPCP, WDR1, WDR33, WDR36, WDR81, WFS1, WNK1, WT1, XIRP2, XPA, XPNPEP2, XPO4, XRCC1, YEATS2, YWHAG, ZAP70, ZBP1, ZBTB16, ZBTB21, ZBTB7A, ZBTB7C, ZC3H3, ZCCHC14, ZDHHC14, ZDHHC18, ZFAND3, ZFP91, ZFPM1, ZFPM2, ZFYVE21, ZMAT5, ZMIZ1, ZNF175, ZNF223, ZNF280D, ZNF284, ZNF337, ZNF385D, ZNF414, ZNF423, ZNF438, ZNF445, ZNF474, ZNF487, ZNF521, ZNF652, ZNF683, ZNF689, ZNF750, ZNF77, ZNF784, ZNF792, ZNF821, ZNF846, ZNRF1, ZNRF3, ZP1, ZSCAN12, ZXDC
